Paper: PMC11896964
Source: Rummagene, which extracts columns of genes from supplementary tables. Genes are given as human symbols even where the study used another organism, and not in the table's order.

Column: v1.xml-Table_3-Nearest_gene
Genes (6): B3GLCT, NCAM1, FURIN, DRD2, HLA-C, PPP6C
